Paper: PMC11611769
Gene lists read by software from the paper's tables and supplementary files (Rummagene). Names were converted to human gene symbols, whatever the organism studied; row order is not kept.

Column: CAS-115-3952-s002.docx-0-Gene
Genes (9): ATM, BARD1, BRCA1, BRCA2, BRIP1, CHEK2, PALB2, RAD51C, RAD51D

Column: CAS-115-3952-s002.docx-0-Gene_1
Genes (17): APC, BMPR1A, CDH1, CDH4, CDKN2A, EPCAM, MLH1, MSH2, MSH6, MUTYH, NBN, NF1, PMS2, PTEN, SMAD4, STK11, TP53
